Paper: PMC5357752
Source: Rummagene, which extracts columns of genes from supplementary tables. Genes are given as human symbols even where the study used another organism, and not in the table's order.

Column: jptm-2016-08-24.nxml--Immunohistochemical_marker
Caption: invasive thymoma and two seminomas. The results of the immunohistochemical staining are summarized in **Table 1**  Results of the immunohistochemical studiesCK19AFPTdTPAX-8D2-40CD5CD117PLAP
Genes (6): AFP, CD5, KIT, KRT19, PAX8, PDPN
